Paper: PMC4222689
Gene lists read by software from the paper's tables and supplementary files (Rummagene). Names were converted to human gene symbols, whatever the organism studied; row order is not kept.

Column: pgen.1004735.s010.xlsx-a_cis-mQTLs-CpG_Site_Relation_To_UCSC_Refgene_Name; pgen.1004735.s010.xlsx-c_Annotation_CpG-UCSC_REFGENE_NAME
Caption: **Table S2**  Identified cis-mQTLs. (Sheet a) Presents all cis-mQTLs showing significant association between SNP genotype and CpG DNA methylation after correction for multiple testing. The maximum distance of 500 kb between SNPs and CpG sites were used to define cis-mQTLs. (Sheet b) Annotation of SNPs to significant cis-mQTLs. Annotation based on HumanOmniExpress-12v1_J_Gene_Annotation_build37 (Illumina). (Sheet c) Annotation of CpGs to significant cis-mQTLs. Annotation based on Infinium HumanMethylation 450 BeadChip (Illumina) [39]. Long stretch enhancers for human pancreatic islets: Based on publicly available data from Parker et al. (2013) [42]. Active enhancer regions in human pancreatic islets: Based on data from Pasquali et al. (2014) [43]. Cross-reactive probes: Maximum number of bases (≥47) matched to cross-reactive target and number of targets as reported by Chen et al.(2013) [33]. Probe SNPs reported by Chen et al. (2013) [33]: SNPs reported by the 1000 Genomes project (release 20110521) that are located within HumanMethylation450 probes, either in sequence of hybridization or at position of single base extension (SBE). Locations of probe-SNPs are presented in relation to MAPINFO of CpG sites, where SBE occurs. Global allele frequencies (AF) and European continental allele frequencies (EUR_AF) of reported probe-SNPs are included in the file.(XLSX)  Click here for additional data file
Genes (2449): TRPM2 STK25 C1QL3 EPS8L2 LARS2 VKORC1L1 COL5A3 EIF2B1 SLC19A3 PUS7 TMEM184A MYL7 PRPH2 SPATA6 VSX2 SERP2 PTGER1 EID2 NRBP2 IGF2BP3 VHLL SNRNP40 PPP1R16B P2RX7 NAB2 ADRA1D DENND2B FCRLA UCK2 ITGB3 C19orf33 ESD NRG1 TMEM151B S1PR2 OR2AE1 OPRD1 XPO4 CATSPERB ACY3 SFSWAP FBXO2 CLDN23 AAK1 MLIP DTX1 ABI3BP DEFB114 RAB11B ZNF333 PKNOX2 LCE3A OR3A2 DENND2A SEC16A ZNF718 PTGR3 HLA-DQB1 WDFY1 BLVRA PDCD6 RBM33 SFTPA2 CIAO3 MX2 ZFP36L1 CLEC5A SS18L1 PPFIA2 DNAH7 TBXT ELFN2 OVGP1 TLE4 PDRG1 BRAT1 ETS2 ADAMTS19 PPP4R3A PCGF3 HTR1E NPHP4 CDC37L1 POU6F1 ST14 C1QL4 TJP2 GNA14 THSD4 IPO7 PKD1L2 SLC1A2 PSMC3 TSPAN18 POU2AF2 UPK1A COA1 PNMA2 H1-3 NET1 OR51B5 TRPS1 TMEM160 CIMIP2C CGAS DUSP3 ARIH2 FFAR3 RAB11FIP4 MYOM2 SGIP1 TMPRSS13 GZMK OR12D3 ZNF263 LIMK1 WDR86 NACC1 MGAT5 PRSS33 WHAMM TAF13 OR4A15 IKZF2 NPL SH2D3A PTGFRN GAK SLC6A7 BTN3A2 WDR72 MAP10 TMEM266 HLA-DOB TMEM233 TECPR2 RAB3GAP2 SDC2 TRAPPC12 TBC1D4 ADAMTS17 PLK5 STARD13 IGFBP5 CTRB2 GIPR KYNU PRB2 SFXN1 SNX29 AKR1C4 ITPR3 FBRSL1 FBXO27 TGDS LRRC37B C1orf174 CHRNA2 TGFBI ZW10 ASPNAT VAMP3 COL15A1 GAS7 ACACB SLC12A7 SLC38A8 HBG2 F2R ZFP14 GSTT4 ADGRL3 ZCCHC14 SPOPL AMOTL2 XXYLT1 SRP19 ALPG VTA1 CHCHD2 THG1L EPC1 TMEM26 TBL2 KCNG2 RBMXL2 MAFK CCDC102A KCNH5 UBA7 NDUFA10 USP13 NAXD RNF186 PF4 C2orf69 NCCRP1 CARD11 CFAP251 RASGEF1A JAM3 NOS3 CWC25 LIN7B ASPG TMEM170A CH25H LSM1 HRC SLC10A1 SPTBN5 OR13A1 LPCAT1 DEF6 GIPC2 KDM3B UNKL PRICKLE2 RASIP1 PASK PADI4 NHLRC4 MTPAP DEAF1 SYT16 HLA-DRA TTLL13 LANCL2 PLPP4 DOC2A WDR70 CCL3 AQP11 OR5A1 NDUFAF1 BSND GTPBP1 HSF1 TRMT11 PLXDC2 XAB2 MAP2K1 ROPN1B PCDHB8 TAAR5 AP2A2 EVPLL GIMAP4 MYEOV KCNN3 OR12D2 DMGDH OGFR C1orf105 SIDT1 ISL2 SYCE2 FBN3 CD302 CAMKMT CTSO RFLNB FOXK2 PLEKHG4B LY75 RCAN2 MORN1 LGALS7 S100A14 TOLLIP PADI1 OLFML3 NCOR1 OR4B1 IAH1 EOGT CDH15 KLHDC7A ZNF578 LCP1 NPR1 FCGR3B ARPC3 CYP20A1 COQ3 ARL14EP ZAR1 IGSF21 TRAF1 C7orf57 ZP2 SHROOM3 IGDCC3 DNAJB13 AVL9 CFAP299 CKB ANKRD33B RPH3AL NOL4 SRRM4 SKOR1 FAAH TLR9 KXD1 NANOG WWOX MYO1F NAPRT C14orf119 CYTH3 PLEKHA7 SERTAD3 ACAT2 RASSF4 KATNIP WDR27 TPST2 NKAIN3 LHFPL6 C9orf50 ETNK2 UCMA PCDHB16 SIGLEC1 RFX7 ERAL1 SNX4 KLHL25 HLCS SAMD9 CFAP95 PRDM6 GSTM5 RNASET2 SYNDIG1L SH3RF3 SLC12A8 ERICH3 ACP6 MICA TRPM4 UBE2E2 EIF3G SYT8 ADAMTSL2 ATP6V0A2 MFHAS1 WDR6 STIP1 BRD2 UNC93B1 CLMP WDR73 PTS ARHGAP22 ANO9 RAB6B KLHL32 POLRMT GALR1 ANAPC2 TRIM48 OBP2A GRTP1 NLRC5 DIPK1B TRIM62 TBX15 LGI3 FSTL3 CPLX4 FUT9 KIAA0513 SEPHS1 NIPAL3 CLPTM1L DOCK1 ATF3 SCAMP5 SLFN12 ZNF710 LASP1 SMAD3 RABGEF1 PGLYRP4 ZFR2 SDK1 DENND5B NCS1 PIK3CD TMEM198 CNTNAP1 PLXNC1 SIPA1 EVPL SPTBN1 COL20A1 ECT2L NXNL1 RAB1B OR11H6 RNF169 SLC38A7 PTPN14 SP9 CUL1 TRPC1 SUN2 HLA-B DDX10 AGA B3GALNT2 RNF144A GAREM1 NME6 LRRC47 RBM43 TULP2 ZC3H11A LHX8 PRRX2 HMHB1 SND1 ALOX15 CLEC3B FAM174C ZNF598 STIM1 UBAP2L MAN2B1 NRN1 FARP1 ZCCHC7 NUP54 ASXL2 ERC2 GALNT17 GOLPH3L INPP5A ADGRB3 CDH8 SERHL2 CAVIN1 CUL3 PACSIN2 ZFPM1 ZFP1 LSM2 RPS6KA2 PADI2 COL1A1 SEC23A COX10 STAB1 OR9Q1 HAUS6 DMXL2 SLC5A11 ZHX2 PFKP TAS2R5 PRSS3 THSD7A RMI2 VWDE USP47 LAMP3 SCGB2B2 GINS2 PRND SFTA2 C18orf32 INPP5E HS3ST3A1 TDRD1 HEATR4 IGSF8 CLEC16A CERK SGCZ MGMT RETREG1 B3GNT7 SEC24D LGALS3 TTLL10 SLC25A37 SPG7 ENTREP2 LDLRAD3 ADARB2 PTPN11 ATXN7L1 SOWAHB MORN5 ZNF148 AHRR KIF16B ZNF618 ASPSCR1 DNAH9 GRAMD1B IFI16 TIPE3 CRX ZIM3 TUBB2A SERPINA5 SNAPC4 OR2T3 SELENOK FOXS1 ANKLE2 ACTR3 PLK2 MEAK7 UBE4A MSRB2 THUMPD1 RPA1 TPX2 FAM194C SNORC LPIN1 VAMP5 SLX9 BTNL2 GABRB1 CCDC57 FAH SEMA6C VAC14 DCC SHISA3 RGS14 ZNF490 ACP4 HOXD1 TMEM229B LCP2 MAL2 HAS1 TMCO2 BTBD19 CTU1 ZFAND2A LMX1A LHFPL2 KLHL6 MMP17 KIFAP3 ING5 RARRES2 TMEM190 ACTR1B PIEZO1 TMPRSS6 KRT25 NR5A1 RFWD3 PDK2 TNFSF8 SH3PXD2B SLIT3 ZNF19 CFAP77 PAX5 SIN3B XYLT1 H4C4 ERGIC1 DIPK1C STK32C CREB3L3 LGALS13 CCDC33 URAD WDR37 MIMS2 ACVR2A RSPH6A RPS9 TMEM175 SF3B6 CAPN1 HLA-DRB1 MEF2D MT2A ARHGAP40 MT1X PARP11 DCXR ADGRB1 NLRP14 NARS1 ZBTB47 KRTAP4-8 HS6ST3 OR10A5 ATP8B3 MAP2K7 ALDH7A1 GABRR1 GNL2 WDR45B EIF4EBP2 SBNO2 ZFP2 BCL10 UBXN7 SDK2 EEPD1 BAZ2B NEURL1B CYP4F8 SSTR1 ERCC6L2 RPL36AL WDR90 SEMA3A TAS2R60 DYNAP DOK5 PRPF8 RSPH14 MARCHF3 MRTO4 MRPL28 SUSD3 NOTCH4 NCLN RIMBP2 RBFOX3 HHLA1 PGGHG ALLC ZNF319 CST1 COL26A1 EXOC3 MCOLN2 RXRA CLYBL OR51I1 PRELID3B LRRTM4 GPIHBP1 SLC41A1 LNX1 B4GALNT4 PIK3C3 SRD5A3 R3HCC1 OR8A1 ARID3C NR1H4 RAB40C FHIP1A ATG16L2 ARC WIPI1 UTP25 AKAP11 EXOC4 ZNF215 DCPS SLC44A1 NCR2 LCN8 SERPINB9 TPRX1 ACAP2 CYFIP1 DIP2C SSR1 TMEM165 SIK2 MYO15A CASKIN2 CFAP46 YBEY HEPHL1 CIB3 BTNL9 WRAP73 LRWD1 ART3 ZC3H3 UFL1 TBX4 DYNC2I1 CAMTA1 SLC1A6 DYRK4 SLC22A16 RLN3 USP49 UNC119B CERS6 MYADM SPDYE6 A2ML1 CTSF KCNK15 PARP12 DLX3 TMEM243 CAV1 ZG16B ZNF7 RAET1G SESN1 OR10K1 SPPL3 RASGRF2 XRRA1 CACNA1S PXK HELZ2 RFTN1 DAPL1 WNT7A ACADS SHISA2 RNF130 FAM81B SFT2D1 PPARGC1B TNS1 GALNT9 EIF2AK4 TRAF7 RCN1 DRG2 BPIFB2 ATP9B CD2AP NAT8 STAM2 ZNF516 EBF3 CBLB ARHGAP18 PATJ LOXL2 FBXO30 KLHL17 PM20D1 SLC34A1 ZNF606 KIAA0319L ZNF501 TRIM8 TTLL6 DNAAF5 PELI2 TPSG1 ZC3H12D RAB19 RPF1 ABO OR10A2 SPATA16 LIME1 RAB3B MYBPC2 PLA2G1B ANO2 RASA3 SETD9 TRANK1 RADIL C11orf87 RFC1 SEL1L2 OR2V2 KDF1 CENPU SH3TC1 CPNE4 STPG1 NACC2 KIF11 TONSL DNAJC8 WDR41 PCSK9 FLVCR2 RCOR2 RECQL4 UQCRB FHOD3 RASL10B ZNF117 FN3K STN1 PLEKHM2 XKR6 KCTD17 APOL6 BRME1 ZNF233 GRID2IP APOB BMP6 CCDC152 SLC25A24 GATD1 COL4A2 C1QTNF12 NCAPG2 PDHB HLA-C ITGBL1 CFAP100 HDLBP TUBGCP2 RHOD TBC1D22A ITGA1 SYNPR HTT MYO16 LOC391322 TFPT RFX6 AKNAD1 FZD7 ADAMTS9 NBPF4 ADORA3 RPS16 DYNC1I2 HLA-DQB2 LONP1 C2CD2 BCAT1 NEDD4 TYRO3 MDN1 FADS6 TCEA3 SHF GPC6 MEDAG GLIS1 STARD4 NUBP1 OR6B3 RDX RASL11B HCAR3 WNT9B SDE2 DOCK4 DDTL RFX8 GAPDHS SH2D4A RAB40B SERPINA6 POLR1F ZNF423 OR52N5 IREB2 DHRS7 CRHBP TGFB3 FAM171A1 ZNF543 GCC1 CR1L DDB2 RNF150 CCDC74B NOS2 SRPRB SLC43A2 DAW1 PI16 C10orf67 DNAH10 AQP12A HAAO CSF2RB NCAPH ROBO1 YIPF4 BHLHE40 ZNF329 HLA-DQA1 CDC42EP3 SLC60A1 AGPAT4 RIPK4 SNPH SIPA1L3 MCOLN3 KANK1 CRIM1 OR10H3 ABCA1 TBCD LMTK2 CAVIN3 FMNL1 PPP1R26 ELOVL5 CBX7 APC PREX1 BEAN1 SKAP2 AKAP7 TNNC2 HBP1 AKNA TGM6 ZNF354B DNAAF3 DOCK3 PCDHB13 LIPI GRK5 OR6M1 APOC2 KIF3C CUL2 B4GALT6 FADS3 NMUR1 PEAR1 CNTNAP5 SIK3 BICDL2 OR2T12 CPQ SV2C PACS1 MYO1D RASGEF1B INTS1 OR4K14 RDH12 PEX5L OSBP2 ATF6 PRRC2A KIAA1549L SERPINB4 NT5DC3 CDC34 MACIR GUCY2C SP4 CDO1 PDK1 MYLK4 CRAMP1 TSEN54 OR2L13 CASR BKGD RAX2 RABL3 PIAS4 PPP1R13B KRI1 KIAA0753 TUBA3D BLK PACSIN1 GPX2 NUDT18 THEM5 RGS6 LEFTY2 OR8D1 IRAK2 GIMAP1 GFPT1 DNAJC18 MRPL19 TSNARE1 PEX11G TRIM27 MYBPH RASGEF1C DSCAM RNF222 LHB COA8 ZNF879 DNAJC17 PRKCZ GALNS HADHA JAKMIP3 CCDC3 AOPEP FLG POC1B ZNF440 SERPINB6 MT1M ATP6V1G1 SNTG2 BMP8A L3MBTL4 CYP2U1 EFCAB13 OR4C46 LSG1 ZZEF1 HRNR LIPG POU5F1B HLA-A PLCH1 TRIM67 QDPR SELENOH ZNF512B DVL2 ABCC5 RAET1E GALNT3 ADAMTS2 SORCS2 FAM170B APOBEC3B NAGPA C12orf76 MRPL34 GADD45A FMO1 PADI6 WDR97 CELF5 COL6A1 MEOX2 MCUB CIT PTH MRPL23 SELENOW FAM20C NTF3 NCR3LG1 TTLL7 HS6ST1 FARP2 ADAMTS7 RBFA TSPAN5 DENND6A STK17A EP400 SUCLA2 LAMB1 TBC1D16 NSUN4 TK2 KRT27 CST9L THOP1 NT5E PPFIA4 ST8SIA5 KANSL2 ACAD9 ELMO1 ATP6V0D1 RCVRN IGF1R FOXP1 CCDC88B H6PD CELSR1 HLA-DPB1 SLURP1 NDFIP1 CSMD1 CLPP CACNA2D4 MIA3 SLC37A1 LCE1E ASAP1 GNB1 OR4A47 ZNF492 NUP214 JAK1 RBM20 NKAIN4 PIF1 CPXM2 HSPA1B DTD2 ZNF831 EVX2 ILDR1 UVSSA KRT1 KRT84 INSL3 ECHS1 PDZRN3 GALNT10 NELFA NUP85 SLC25A1 TSPYL4 MUC5B ACTN2 AIG1 CLPS NMRK2 HLA-DOA PCP4L1 SLFN12L ENPP6 ESPN CARS2 SCNN1G MYH13 PLEKHG3 DHODH TMEM143 GLTP ZNF709 KCNN1 SRBD1 S100B FRK ZNF57 CD80 CPTP TIPE1 ZFTRAF1 OR8B8 ZNF841 LZTS2 GLDN SELENOM ADGRA1 WDR11 SH3BP5 GAL3ST2 MANEA MCAM OR8S1 GNA15 COL18A1 CCT8 TBPL1 NXN PGCKA1 SORL1 SYNJ2 RALGDS NAA15 PKP3 CA3 SFRP2 IGSF9B METTL24 RAB17 CST7 ASB1 CHSY1 EDIL3 PRTFDC1 MPZ ARHGEF28 TMEM186 HAPLN1 CRYGD NFIL3 SACK1C ZNF257 TCFL5 FSTL1 C1QA ESRRG ARL5C ADGRD1 CDRT15 CYP7B1 PIGS ERMP1 ZNF70 ROBO3 METTL22 MAP7 CARD6 MAST2 IRS2 LMF1 ETHE1 UPF1 SLC6A2 SCGN YOD1 OR52J3 UCHL3 FARS2 UCP1 ARMS2 CRYBA4 SRPK1 ZFYVE28 LBX2 CENPF AIFM2 RNF217 OR1B1 TBC1D10B OR13D1 LCE1D HLX EXOC5 ATP8A2 LCN10 YIPF1 FAM184B POLR1E C4orf50 RRH RNF215 C3 FAM187B DCBLD1 FRMD5 GFPT2 N4BP3 AXIN2 HS3ST3B1 ABCB5 RBAK HSPA1L GRID2 HMBS CDC42BPG ZNF430 MUC21 PRKAB1 IL17F PXDNL PRDM11 RHOF KIAA1671 OR5H15 GTF3C6 HECW2 FOXN4 ESYT2 HECW1 CDK2AP1 ELL2 OR14C36 OR4C3 PDIA2 SLX4 MTR CCSER2 ZNF132 CHST5 LBP ARHGAP23 FLG2 CDC5L JAK2 DNA2 KCNE3 MAVS CTSW FITM1 ST3GAL5 SETD4 PLCB3 SGMS1 TEX29 ELAVL1 EPHA4 STMN2 ZSCAN10 MEIOC NWD2 PRUNE2 MYO10 YEATS4 EPHX1 DNAJB8 TCERG1L SSU72 PPP1R7 TEFM HSD17B12 SLC9A3 COPS4 ZNF862 BMPR2 HNF4G GIPC3 COL21A1 GRIK4 SOS1 STC1 SLC35F1 PNLIPRP2 SLIT2 CSMD2 SPDYE8 ESPNL PRIM2 FAM120B BAIAP2L1 PIWIL1 TIAM1 GPX7 ZMIZ1 KSR1 NALF1 SCML4 TXN2 PHKG1 PPIF HDAC4 ACKR1 IBA57 ARHGEF17 PCDHB15 AARD MRPS2 CCR6 CPAMD8 ZBTB32 PAPSS1 LRRK1 SLC8A1 TNXB TMEM120B LSM6 OTUB2 KRT36 RPF2 FBXL18 MKLN1 CNTN4 STON2 SPIDR SCAND3 COL5A1 FBLL1 GZMB GBP6 ATP2C2 MBL2 THRSP NPHS2 ABHD3 SLC12A5 MACO1 C6orf89 LCE2D MYCBPAP KRT82 TACC3 ZFP28 PRAMEF2 RIN3 PRKCA DGCR6 FIGN MRGPRX1 GNPTAB GGACT MUSTN1 AIM2 FAM171B LRPAP1 OTOL1 SPATA24 KDM4B PGBD5 PARD6G ADCY4 MRPS5 SNRPD1 GJA3 SEPTIN11 AGRN TCEANC2 COL4A1 CD1A SRL HSPB3 LGALS1 DDR1 FAM114A2 TRIM38 ARHGEF12 ENTPD3 TRMT61A BMPER ZNF487 SLC9D1 CCDC138 ITGA9 MDGA2 TRIM26 ZFP41 CUBN PCNX1 NOP10 FMN2 KPNA7 CCDC86 C14orf132 RINT1 NUP42 GRAP2 ETV7 GLOD4 SPICE1 RGMB SRP14 MAK16 XRCC2 ZYG11B BTC PHF20 TESMIN BRIP1 CHMP7 MSX1 FGF6 TUBB6 IFITM5 ADAM10 OR2Z1 CYP11B2 SYNJ2BP TFAP4 DNAJB6 OR2H1 LIF STBD1 MICAL2 APOA1 PRMT7 ZNF362 TMEM179 ROBO4 ZFP57 SLC44A4 CRLF1 VPS72 UBE3C LMO7 PGAM2 LRRC8E MMEL1 TMEM18 BSN GRIP1 SNF8 SCFD2 SYNE3 PTH1R UBL4B SLC22A15 TIE1 IL7R ZCCHC24 DPYD PRTN3 CTSG GOLPH3 VPS4B PDZD2 HEBP1 MAB21L4 ADCY5 TNS3 DNAJC15 PLCD4 OR51A2 DCANP1 CSRNP1 SFXN5 TM6SF2 CATSPER4 PLXNB2 DEUP1 DMWD CYB5R3 TOR4A SLC15A4 MUCL3 MLLT11 MDGA1 DIPK1A DPYSL4 TMTC1 CDIN1 MED4 ST8SIA2 RNF114 GRPEL1 PMPCB PLEKHG1 PSTPIP1 CRCT1 COLEC10 BST2 XRCC5 TMEM106A TFAP2B DLG5 KLRC2 ACOT6 SLC16A8 TUBAL3 KLHL14 NEGR1 DNAJC5 TALDO1 BOP1 HFE PEAK1 FAM234B TRMT10C CCDC154 BOK QTGAL RPP40 ERICH1 THBS2 SACK1D TAF1B NDUFS7 COBLL1 ZNF670 GPR180 CLDN15 GDF15 LRRC59 GFRA3 SPAG4 STK32B SLC10A4 TP53AIP1 MCC GRIN3B BCAN KHDC1 WNT10B XPO1 SP6 NINL CAMSAP2 PPFIA1 ACTN3 FMN1 GMPS MAP3K1 GNG7 LAMC1 DDX60L STK35 LTBP2 IRX4 PSD TTLL4 PLSCR1 RAD23B PSMC1 GPC2 GABRA4 ABTB2 SESN3 SAFB2 SPSB4 TLR6 PAFAH1B2 ULK1 GNMT KIF20B GTSF1 GREB1 COL23A1 OR4D1 ZNF816 UGGT2 EBPL PHACTR1 BRD3OS SHC4 KLHDC7B FAM107B TMEM40 GRK1 RND1 CDH4 ROCK2 CYP2F1 GPRIN3 NDUFB1 AOAH SUPT4H1 FAM43A HEXD CYP26B1 DPF3 OR6C3 SLC35E4 WWTR1 GTF2A2 CTTNBP2NL WIPF3 HBZ ADCY9 SPIRE2 HLA-DQA2 TMC2 TNFAIP2 KRTAP5-7 MACC1 INTS15 PDHA2 COLGALT2 MCM9 GPC5 YTHDF2 RPRD2 CPLX1 ANKS1B RAB36 FBXL2 DRC7 CTNNBL1 NOTCH1 TRIM40 CDA TAFA5 CCDC8 OCA2 FADS2 ECHDC3 GOLGA8A ARSG HLA-DRB5 RPS19 AIRIM LOX PTDSS2 FCGBP DCUN1D2 ZNF787 PPP1R14A TRMT9B UHMK1 RESP18 PXDN CHCHD6 ZBED4 HLA-E CEP104 TCF25 AGXT2 KIFC1 TOMM40L USP36 FAM32A TTLL8 RGS22 CORIN CCNT1 GINS1 KAT2B ZNF697 TENM4 LTBP1 ATP5MK CHD6 HAPLN2 ZYG11A SNX2 TRIOBP MICB SERPINH1 IFITM3 GPR26 ATOH7 DOCK2 DEFB128 GRWD1 MTMR12 HS1BP3 USP42 PLEKHA6 TBKBP1 KLHL40 FHAD1 MBD3L2 OTUD3 PYCR3 DAD1 RBP7 TNK1 MACROD1 ATP1A2 PHRF1 TMCC3 FRMD4A GPRC5D CFAP126 SEMA5B OR2H2 CDAN1 DLC1 SLAIN1 NDUFA3 GGH LRIT1 CFAP91 KRT38 SPTBN4 BTBD16 TARBP1 PERM1 PRSS23 GNA12 PON1 GSTA2 ZNF783 SLC35B2 MACROD2 PSME4 DOC2B GAL3ST3 HHLA2 TIAM2 JARID2 ADAMTSL1 EXOC3L2 FAM222A BPI SSMEM1 WDR88 OR10R2 ZFYVE21 ZNF383 ZNF681 METTL27 TIMP2 ABT1 SRSF9 RBM27 RIIAD1 GALNT18 TRIM31 GABRR3 EPB41L5 BTG2 OR2B11 PFDN4 SLC35B4 TG TMEM45A TACR2 SHBG TRIM35 CGB7 ANKRD34B ACOXL PYGB GNPDA1 LMTK1 GLB1L TP53INP2 TMEM86A MT1A OR4S1 ABCA3 SLC17A2 EFNB3 SYNGR3 RALBP1 MAP3K8 TTLL3 ALOX12 ZNF845 GPR37 MAP3K5 KCNT1 PPP1R15A DNAH17 RNF103 HSPG2 ZNF500 RRM2 SMYD3 ZNF763 TEKT5 GET4 APOC3 FUCA1 CDHR2 MPPED1 KRT31 GTF2H4 TREML2 CMC2 FOXK1 SMIM20 ABCA4 ARPP21 SLC39A8 TUBA3E DGKQ CRB2 GCK TENT4A HDHD2 TSBP1 ROS1 ADH4 EBF4 PCNT SKI CIMIP5 LRFN2 APOL5 SNX32 CYYR1 NBPF3 FMNL2 BEND7 METTL21C C5orf34 THEM4 KRTAP27-1 ITGB5 ZNF443 MRGPRX4 PARD3 GXYLT2 SHANK2 HDAC2 LRP1B ITGA11 PHETA1 PLCG2 MEGF6 SRRM1 CLPTM1 NDUFS6 FAM167A EPB41L3 GPR68 MFSD6 TMEM254 PXDC1 WDR20 SACK1B MC2R CIMAP1D REXO1 LYPD6B TCF7L1 GLYATL3 MED1 ETFBKMT CCDC40 NIPAL4 DHRS7C OLIG1 CLN6 ZNF446 IFRD1 IFNA4 MYADML2 VAMP2 OMA1 MUC12 PLAC9 SAMD11 CFAP74 DAGLA ANKAR CALCOCO2 LCE1C ABLIM3 HLA-DMB ZNF547 CACNG8 EIPR1 CYP1B1 TET2 SLC7A5 DCBLD2 CEP72 CREB3L2 ZNF431 MYRIP PADI3 RAB7A MATN3 HEY2 NQO2 ALDH1L1 KBTBD11 PCBD1 GTF2F2 MAN1A2 SLC35F3 WBP1L SH3PXD2A MICALL2 GAB4 LIMD1 H1-2 VIPR2 VEZT SNX10 ADCK2 UTS2B FAT1 RPS6KL1 KIF26B ITIH3 CLSTN2 ZKSCAN7 SLC22A4 VPS11 SPEM2 LRP1 HLA-DPA1 SLC8A2 TRPC6 DRICH1 NRBP1 OR2AG1 PFKFB3 ALPL CCNO CACNA2D3 PYROXD1 ABR PRM1 DBH SLN DHX37 NUAK2 USP10 SYTL3 ZNF454 ARMC7 ACTL9 ST6GALNAC5 SPDEF CRYBG2 LRIT2 NUB1 POLE TMEM273 PLA1A PSG7 RIGI PDX1 SLC26A4 GOLGA3 CHTF18 DAB2IP OR6C74 SAPCD1 DOCK5 LRRC14B PDE11A AP4E1 SLC2A1 ZNF556 SMCO4 SNX19 TRABD EOMES TMEM167B LHX4 TCP10L WTIP HCN3 MAML3 TGFBR3 ACSF2 CLEC1A KRTAP4-7 KCNIP3 PTGDR TPRG1 AGBL1 AHNAK2 MUS81 MROH6 HLA-G SCUBE1 ESRRB KCNA2 CCDC83 PRKCE MAST3 STT3A FOXO1 SRP68 LYZL1 GOLGA8B NTM MANSC1 CYP4V2 NALCN EPHB3 CATIP UGT2B15 TMEM132D WDR36 KRTAP11-1 OR2C3 ATP9A CHST11 HLA-DMA CSGALNACT2 BOC ABCB10 OR10AD1 AKAP3 KRT23 MTHFD1L CLMB FHIP2A HIBADH DYNLT4 TYW2 SEMA6B KLHL36 KASH5 IQCK SCAMP2 EIF5 LEFTY1 SMIM21 C8orf48 GRAMD4 TAF4 LINGO1 UBTD2 MUCL1 D2HGDH TRIT1 TLE2 ZNF121 MAPK4 LAMTOR4 DENND1A L3HYPDH TMEM9 APCS NINJ2 TRAK1 NEMP2 B3GALT1 ADAP1 TRIO SNX8 OR52B4 LSM10 ZNF573 NT5M OR52I1 NEK9 TMCO4 CECR2 NLRP13 OSBPL10 CPNE2 VWF CNKSR3 NIBAN2 KIF13B TBC1D32 CDC42BPB LRP5 SPRED2 OR10AG1 KRT6B LRRC43 MGST3 IL1A KCNJ5 PGAP6 AARS1 COG1 SLC1A7 MPHOSPH6 KRT40 RCBTB1 CEP112 CHST6 OR52W1 TENT5C VN1R5 LGALS7B CPO PALD1 JPH3 ECH1 OR52M1 CALY GP5 OR52L1 ZNF586 SLC9A1 DAPK3 GALNT2 EXD2 CD36 PMF1 IKZF5 TXNRD1 ATCAY CIMAP1C PRXL2B ZDHHC11 ALPP LEKR1 TEKT4 PRB4 MYPOP RORA ZNRD2 COL24A1 CACNA2D1 LMX1B SDHB HECTD3 PSMB4 TUBA1A KNDC1 SUGP1 PIRT C1orf159 CCDC88C CEACAM18 CNTNAP2 NID2 FADS1 GML MEPE TMEM161A STRN CISD3 APBA1 GUCA1A FBXL7 IL17RA TMC3 GSDMD GFUS RNF157 NTPCR NPSR1 COIL RANBP17 CD7 HK2 BNC1 LRRC28 ZNF83 LEAP2 PPP4R2 PROCR COPRS RXRB ROR2 SLC45A4 MRPL1 ADAMTS18 KRTAP3-3 HSPA12A NPLOC4 MTUS2 ACTR3C FANCM C4BPA B3GNT3 ST8SIA6 EPS8L1 MYH15 RIF1 CGNL1 POMGNT2 ZNF773 NSMCE2 FANCG CARMIL1 ZNF17 ZSCAN1 LCN12 GALNT6 ARVCF KLHL29 DRD4 CHST1 ME1 THNSL2 CFAP144 ABHD8 TRIL CLDN4 ARHGEF26 WFDC1 IL12RB1 GSTA4 CTNND2 AKAP6 MC1R KIR3DL3 VPS9D1 ZNF180 NICN1 MMP27 SYCE3 C11orf24 AEBP1 RNPEP IGFBP7 DENND3 MRGPRX2 DIP2B NAALAD2 PYDC2 CARD8 TMEM132C LAMA5 DRC1 RFLNA PDGFRA GSTT1 HIP1 DDC MEFV UST GFRAL DAB1 COBL PLCH2 GPR83 CCDC7 PSORS1C1 ABCC2 SLC6A3 SLC7A1 UVRAG FBXO6 RHPN1 CDH13 EIF4A3 TOP1MT NAT16 NOL10 USHBP1 MAP2K3 CNGB1 TPCN2 USP7 KIF26A ELP3 ARNT2 DEGS2 PKD1L1 PEX14 NFE2L3 EIF3E TDRD5 CUEDC1 AXDND1 TBC1D26 UQCC2 GPSM2 MUC6 ARHGAP11B UNC13A RBM22 ANXA8L1 CD163L1 DLGAP2 ADAMTS12 AHSP UBD FNDC1 SCT STK10 AHNAK VWA5B1 SLC11A1 FCER2 NMNAT3 SNRPE CCL26 MTHFS MFSD2B BIK OR10H4 SORD COX4I2 CAPZB HBD TVP23B KIFBP TNNI3 LOXL4 NTN1 RP1L1 KANK3 WWC2 QRFP ATP10A LGR6 MESP1 SGTA YAF2 LARP4B SLC9A2 MTFMT H1-7 CCDC127 C6orf163 SLC67A2 TMBIM4 ITGB2 NPY2R ARHGAP27 GMEB2 POLR2J2 SIAH1 NTAQ1 LSAMP COMP SLC9C1 SLC35E2B TMEM109 SLC30A3 BTNL3 LRRC8B TMEM132B TMEM140 KCTD5 SELENOO CIROZ MTARC2 DYDC1 NUCB1 CACUL1 HSP90AB1 SP2 TMEM61 ZNF331 AMZ1 CDH12 TK1 RBBP5 SCHIP1 ZXDC DRAXIN ZBTB44 MRPL15 MAGI2 CDH1 MYT1L LILRA6 RBM5 WNT9A SMC1B MAGEF1 LILRA3 ARHGAP33 PLSCR2 FABP3 OTOP1 TRIM15 PGR SLC6A18 KRT3 CD6 ERCC6 PLEKHS1 RPP21 CASKIN1 EXD3 MB21D2 ARHGEF10 SLC2A8 GSAP GAREM2 MYBPHL CDPF1 ZBTB46 SLC35D3 CCT2 NADSYN1 OR2J2 IL17D EGLN1 LTN1 WASHC3 FAM135B GCNT7 MORC2 TAAR2 MEIS1 PAPLN FASN KIF21B NOX4 UBTD1 KLHL30 PINX1 DPM2 MFSD6L GRM4 LY6G6D LSM7 TNFRSF17 GCLC UBR3 PYROXD2 USP53 PLEKHA2 LIMS1 CDH5 TPSD1 CRABP1 OR2J3 MED16 ITPR2 SEC14L3

Column: pgen.1004735.s022.xlsx-a_Intercept_GWAScat_cismQTLs-Reported_Gene_s; pgen.1004735.s022.xlsx-b_Reported_SNPinfo_GWAScatalog-Reported_Gene_s
Caption: ; **Table S14**  Overlap between significant cis-mQTL-SNPs identified in human pancreatic islets and SNPs reported to associate with type 1 diabetes, type 2 diabetes, glucose traits, insulin traits or proinsulin traits in the GWAS catalog (www.genome.gov/gwastudies, accessed March 2013). (Sheet a) Reported GWAS catalog SNPs or proxy SNPs in linkage (r2>0.8) overlapping with significant cis-mQTL-SNPs. Proxy search performed by using SNAP (1000 Genomes project, CEU population panel, r2>0.8, distance limit 500 kb) [58]. (Sheet b) Extracted information from the GWAS catalog about reported diabetes SNPs.(XLSX)  Click here for additional data file
Genes (20): GRB10 TRIAP1 TP53INP1 SRR VEGFA IL27 FADS1 LARP6 SGSM2 KIF11 HMG20A HLA-C WFS1 PDX1 KCNJ11 KCNK16 INS PTPN2 UBASH3A ADCY5

Column: pgen.1004735.s022.xlsx-b_Reported_SNPinfo_GWAScatalog-Mapped_gene
Genes (16): GRB10 HMG20A ZFP36L1 HLA-DQA1 UBASH3A ADCY5 SKAP2 KCNJ11 CLEC2D TNP2 SGSM2 WFS1 PTPN2 SRR FADS1 TP53INP1

Column: pgen.1004735.s016.xlsx-CIT_trans_mQTL_eQTL-mRNA-Transcript_GeneAssignment
Caption: **Table S8**  CIT of significant trans-mQTLs/eQTLs identified in human pancreatic islets hypothesizing relationship models between genotypes, DNA methylation and mRNA expression. CIT, causal inference test [32]. Genotype of SNPs identified in the trans-mQTL/eQTL analysis are considered as causal factor (G), DNA methylation of CpG sites identified in the trans-mQTL analysis as potential mediator (M) and mRNA expression identified in the trans-eQTL as phenotypic outcome (E) (see Figure 4A for potential relationships between factors). Called hypothesis models in the CIT analysis: Causal relationship (causal P-value<0.05 and reactive P-value>0.05); Reactive relationship (causal P-value>0.05 and reactive P-value<0.05); Independent relationship (causal P-value>0.05 and reactive P-value>0.05); and No-call (causal P-value<0.05 and reactive P-value<0.05). Highlighted in bold shows causal relationships with FDR<5% (Causal Q-value<0.05).(XLSX)  Click here for additional data file
Genes (7): HLA-DQB1 ERV3-1 DECR2 CCDC32 GSTT2 GSTT1 PSPH

Column: pgen.1004735.s015.xlsx-CIT_cis_mQTL_eQTL-CpG_UCSC_RefGene_Name; pgen.1004735.s025.xlsx-b_Merged_mQTL_eQTL_data-CpG_Site_Relation_To_UCSC_Refgene_Name
Caption: **Table S7**  CIT of significant cis-mQTLs/eQTLs identified in human pancreatic islets hypothesizing relationship models between genotypes, DNA methylation and mRNA expression. CIT, causal inference test [32]. Genotype of SNPs identified in the cis-mQTL/eQTL analysis are considered as causal factor (G), DNA methylation of CpG sites identified in the cis-mQTL analysis as potential mediator (M) and mRNA expression identified in the cis-eQTL as phenotypic outcome (E) (see Figure 4A for potential relationships between factors). Called hypothesis models in the CIT analysis: Causal relationship (causal P-value<0.05 and reactive P-value>0.05); Reactive relationship (causal P-value>0.05 and reactive P-value<0.05); Independent relationship (causal P-value>0.05 and reactive P-value>0.05); and No-call (causal P-value<0.05 and reactive P-value<0.05). Highlighted in bold shows causal relationships with FDR<5% (Causal Q-value<0.05).(XLSX)  Click here for additional data file
Genes (49): HLA-DQB1 TRIM31 RNF169 TMEM45A GSTT1 LY75 PRPH2 SLC41A1 DNAJC15 PCDHB8 HLA-DQB2 HLA-DRB1 PCDHB16 SMCO4 ATP2C2 HLA-DQA1 TRIM26 GTSF1 HLA-A RPP21 LOC391322 CFAP95 GPX7 TNXB AGA METTL27 VWDE SETD9 MAP3K1 DDTL PCDHB13 CLDN4 HLA-DRB5 XRRA1 ZNF117 NOTCH4 PON1 TUBA3D HLA-DRA TRIM40 GSTT4 HLA-DQA2 THNSL2 SNX19 DNAJC17 DEUP1 PM20D1 HFE MICA

Column: pgen.1004735.s015.xlsx-CIT_cis_mQTL_eQTL-mRNA-Transcript_GeneAssignment
Genes (35): CFAP95 GBP3 NQO2 BIN1 AGA HLA-DQB1 XRRA1 TMEM45A PCDHB8 GSTT1 PRPH2 DEUP1 ADA2 RPS23 VWDE PON1 METTL27 ERV3-1 GPX7 POMZP3 LDHC LY75 GTSF1 GSTM3 ATP2C2 SNX19 HLA-DRB5 MICA DNAJC15 RRP7A CCDC32 FAM228A SETD9 GSTT2 THNSL2

Column: pgen.1004735.s013.xlsx-b_Annotation_SNPs-Gene; pgen.1004735.s025.xlsx-b_Merged_mQTL_eQTL_data-SNP_Gene
Caption: **Table S5**  Identified eQTLs of significant cis-mQTL-SNPs. (Sheet a) Presents all eQTLs showing significant association between genotype of cis-mQTL-SNPs and mRNA expression after correction for multiple testing. SNPs regressed against mRNA expression of mRNA probe sets located in cis (≤500 kb). (Sheet b) Annotation of SNPs to significant eQTLs. (Sheet c) Annotation of mRNA probesets to significant eQTLs. Annotation based on HuGene-1_0-st-v1.na32.hg19.transcript (Affymetrix).(XLSX)  Click here for additional data file
Genes (33): SLC41A1 NOTCH4 METTL27 BTNL2 PCDHB9 HLA-DRA TUBA3D ERV3-1 VWDE ZNF117 XRRA1 GTSF1 GPX7 ADA2 CLDN4 TSBP1 PON3 FAM228A BAHD1 GPSM3 CHRDL2 PCDHB16 RPS23 TNXB RNF169 DNAJC15 SNX19 PCDHB6 PRPH2 PCDHB11 GBP3 CFAP95 TMEM270

Column: pgen.1004735.s025.xlsx-c_Overlap-CpG_Site_Relation_To_UCSC_Refgene_Name
Caption: **Table S17**  Associations between DNA methylation and mRNA expression in human pancreatic islets. (Sheet a) All significant combinations of CpG sites and mRNA expression probe-sets showing associations between DNA methylation mRNA expressions after correction for multiple testing using false discovery rate <5%. (Sheet b) Merged mQTL/eQTL data where CpG sites and mRNA expression probe-sets where both were significantly affected by the same SNP. (Sheet c) Overlap between mQTL/eQTL data and direct association between DNA methylation and mRNA levels.(XLSX)  Click here for additional data file
Genes (36): HLA-DQA1 DNAJC15 ZNF117 DDTL PRPH2 THNSL2 PCDHB8 SMCO4 CLDN4 HLA-DQB2 RNF169 SLC41A1 MICA CFAP95 HLA-DRB5 LOC391322 AGA HLA-DRB1 TMEM45A TUBA3D XRRA1 DEUP1 HFE LY75 GTSF1 VWDE SNX19 PM20D1 HLA-DQB1 SETD9 GPX7 ATP2C2 GSTT1 METTL27 GSTT4 PON1

Column: pgen.1004735.s025.xlsx-c_Overlap-Gene_Symbol_Affymetrix_Probeset
Genes (33): DEUP1 PCDHB8 GBP3 LDHC LY75 MICA GSTM3 XRRA1 HLA-DRB5 ATP2C2 GPX7 PRPH2 HLA-DQB1 ADA2 TMEM45A SETD9 CFAP95 GTSF1 GSTT1 NQO2 SNX19 ERV3-1 BIN1 DNAJC15 VWDE GSTT2 AGA THNSL2 CCDC32 METTL27 POMZP3 PON1 RRP7A
